Source: Rummagene, which extracts columns of genes from supplementary tables. Genes are given as human symbols even where the study used another organism, and not in the table's order.

Genes (54): NCS1, SLC25A1, URGCP, SDS, GLB1, GHRL, RPL9, ELF3, FABP2, DHRS3, CYP7A1, NELFCD, GGA2, DAPL1, CPXM1, COXFA4L3, SOX12, AGR2, PFKFB4, EBF3, GPR155, FOXD3, HADHB, SLC1A7, TKT, CTSV, PLIN3, TACR3, CDH1, BLNK, RUNX3, VDR, SREBF1, PANK1, TEC, ATP5ME, SGCE, TRIM22, ALX3, COX6A1, ZP3, CCL19, ITGAL, AANAT, PLPP3, HMCN2, TNFSF14, INSIG1, STX12, SIRPD, EPAS1, NLRC3, CALB1, CBFB
Column: fimmu-15-1412821.nxml-Table_1-HGNC_ID

Genes (77): FLOT2, TEK, IGFLR1, CDC42EP5, CALHM2, CLK4, FOXK1, C1QTNF3, BCL6, DCX, PPFIBP2, TIAM2, APLNR, LRRC8C, TMTC1, ROBO1, ANTXR1, BCL2, SOX7, GRAMD1B, SLC66A3, OBI1, DCAF17, RPL9, SREBF1, SELENOO, ELOVL6, ARHGAP12, SLC25A1, SEPTIN9, ECM1, PANK1, TRIM25, CREBRF, TKT, DSC2, KCNH2, SFSWAP, CNKSR3, SLC6A6, SBF2, DDAH2, POSTN, MMP19, HCAR2, PRDM11, FGFRL1, TRIM16, SNAI2, AXL, DEPDC5, PAMR1, FABP7, TNNI1, PIP4P1, ACKR3, NLRP12, LIPG, S1PR1, CPXM1, INSIG1, ACLY, C1QTNF5, SH2D4B, PRAG1, ACSL4, BNIP3, LRRN1, TXNIP, COL21A1, HDAC8, KRT8, PFKFB4, ASTL, CXCR4, MVD, MGLL
Column: Table_1.xlsx-A_stimulus_up-Unnamed_1

Genes (118): GOT1, HMOX1, ANKRD34C, ELF3, PITPNC1, QSER1, F8A3, CXCL9, ACTB, PRKCA, TMEM38B, PLAC8L1, GDF11, BLNK, PTPRH, PSMB6, MAGT1, ADAMTS9, RALBP1, GBP3, GOLM2, CD46, FZD5, SDHB, SYTL1, SLC16A9, PRKCD, CSF1R, SOS2, GPRC5C, B3GALT2, RIC8B, STT3B, MIDN, SYNJ2BP, TRIM22, TIMP3, CALM2, UBE2L3, STK39, BIRC2, XCR1, PMM2, RAB21, TIMP2, FTH1, DMBT1, ANO7, ATP2B1, MUC2, TNFSF14, ADAP1, SLC44A4, RNF144A, VAMP7, TEC, ALPI, DCTN5, PSMA7, SLC6A8, CERK, NCALD, CALM1, CCL19, PLD4, PYCARD, EML4, MLLT3, TNFRSF6B, EBF3, CYRIA, TRIM4, GSK3B, TRIM39, NLRC3, CLCA4, PARP15, ARHGEF18, CASP1, WDFY3, ERAP1, SLC25A38, SNRK, PDE4D, ACSL6, AGMAT, IRF1, SGK1, ALDOC, ZNF706, ATP6V0A2, CALB1, ZDHHC9, GCNT3, TFPI2, FER1L6, MAP4, MICAL2, SLC6A4, SYTL2, IGSF21, CLIC2, AGR2, SLC48A1, ALX3, RHOF, AXIN1, VASP, VAV3, CYP27C1, SYTL3, MR1, CRHBP, DHRS3, COTL1, BCO2, HMCN2, GIMAP8
Column: Table_1.xlsx-B_stimulus_down-Unnamed_1

Genes (409): ERP44, VPS11, AGO2, ARIH1, MICU2, AUP1, PKP3, SYNJ1, MST1R, NCAM1, SLC39A4, SGPL1, CD200, LPIN2, SLC15A4, BLOC1S2, SYNJ2BP, EIF4E3, CASP7, NOMO2, SLC7A9, ACVR1, ALDH1L2, SLC23A2, CMBL, FAM53C, TOM1L2, DENND3, GARS1, ACAD11, MBD2, CHN2, AQP4, ZNF367, SMCR8, COMMD1, CRAT, DENND6A, AKR1B1, COLEC10, TMEM87B, NME1, TRIM47, TRNT1, SLC25A1, SAMM50, ERBB2, FKBP11, PAQR9, PCCB, SEC16B, NF1, GALNT12, TMEM150B, CDC34, SAP30L, NOMO1, MYO10, PPDPF, PIP5K1C, ZDHHC6, ABCA3, RNF19A, HADH, RASSF3, XIRP1, AGO3, TMEM82, PIGN, CALM2, ERGIC3, MYO5B, DLG3, QSER1, ZFPM1, ATP5MJ, SPCS1, PPP1R13B, USP11, PI4KB, ACO2, FHIP1B, MAP3K7, SEMA3F, NMT1, ANKRD7, FAT1, BCL2L11, PTPRK, UGT1A1, TMEM79, CCSER2, ERC1, ARL8B, AFTPH, SNX1, CPT1A, ACO1, SLC25A36, CAMKV, ARFIP1, KRAS, GDNF, BICD2, CARD8, DDHD2, FCHO2, DFFA, CLASP1, RHOG, TSPAN15, DESI1, SLC35D2, TSPAN17, TONSL, SLC30A9, EXOC3L4, CD9, ACAA2, CEP170B, ATP5F1B, GORASP1, ZBTB10, LYST, SLC25A22, MAGT1, TMEM238, LPAR1, RANBP3, AEBP1, ARAP1, ZDHHC21, SLC17A5, USP18, RAB8A, ISX, HADHA, AP2S1, APAF1, CHTF18, TUFM, AFP, TRIM27, PSMA4, MIPEP, PRKCD, NPC1L1, TBC1D20, CALCOCO1, FADS2, GGH, FLVCR2, FUBP3, DBI, LAMA3, PLCXD1, FXN, CTNNA1, SLC35E2B, TBC1D23, INPPL1, NAPRT, MORC2, CSAD, HSD17B7, PSMD3, SNX18, MOSPD2, UQCRQ, SLC27A2, GNAI1, MGST3, PANK1, CASZ1, NLRC3, CYB5A, ACSL4, CYP7A1, EVPL, USP20, MMADHC, C1GALT1, TRIM25, EBAG9, HSDL2, CLN5, DHRSX, GIPC3, B3GALT2, DHTKD1, SGF29, ASPDH, NCS1, EFNB1, HACL2, GK, GLTP, PPP2R5C, AHCY, PPP1R7, SMPD1, LRRC1, CIZ1, KHNYN, PRKG2, DDT, ANO10, MAST4, E2F1, LMAN2L, RAB11FIP3, CD22, CHERP, UBR3, DDX6, PPP2R2A, ANKRD52, ACADVL, MCEE, MLX, GLYCTK, F2RL2, SP100, SLC25A20, SLC26A2, RDH13, VPS41, DNAJC5, PRDX3, DSG2, ATP5F1E, ANKRD11, VMA21, YIPF1, SSR3, NNT, TMEM243, NRIP1, YME1L1, DGKH, RAI14, SLC25A29, PC, MRTFB, ZDHHC3, ACADS, SNX4, NKIRAS1, MFSD8, ATP5ME, MTO1, COL8A2, VMP1, UBE2G1, NBR1, CYRIA, GHRL, TTC31, UBA5, ACSF3, ABHD17C, PFN2, CDS1, GCLM, SFXN5, ATP2B2, ATXN1, PHB1, ATE1, RNF213, ATG2B, CLTC, ELMOD3, MOB1B, HOOK1, GABARAPL2, PI4KA, CDC14A, SLC9A3, FMO5, ADCY6, DHCR24, GRAMD2B, SLC7A4, AFG3L2, GPC4, NFIC, HMGCR, TOMT, C6orf62, MICAL3, CCDC71, AMMECR1, TRIM39, PCBD1, KIAA0586, F11R, SLC25A51, MIMS1, LMAN1, CHPT1, CS, HACD3, MRPS17, FEZ2, BAX, FSD1L, KIF5B, CEP192, ALCAM, NARS1, ALDH3A2, MTMR9, UBA1, NUFIP2, TRIM16, RPS21, WARS1, CHMP2B, AMT, ZBTB20, XKR9, EIF4H, THNSL2, STIM2, ZNF644, SPTBN5, UBTD1, DECR1, ZNF407, GLB1L2, HSD17B12, ZYG11B, LPGAT1, ANKRD13A, DOCK4, GTPBP1, PARG, VPS4B, MTF2, TGFBRAP1, TRAPPC8, LPAR3, GIMAP7, KIF13B, CDCP1, FBXO3, PCYT2, ILRUN, UGT8, APH1A, PGPEP1, PPCS, SMIM14, PEX19, CYP2J2, CERT1, RAB22A, MFSD2A, SLC25A26, MARK4, COX7C, PARP12, PAOX, LARP4B, HECTD4, PLCD1, MYCBP2, RPS29, EPB41L5, ZDHHC9, IL2RB, PSME4, TBC1D22B, RICTOR, ST14, BTN2A2, SLC41A2, CPO, HADHB, GNB2, TCF7L2, SLC25A25, FAABTP, EIF3M, TECPR1, OAT, CFAP44, SLC33A1, NAPA, SEC61A2, ERLIN1, SLC38A9, ANKRD50, CCDC88A, SHFL, SNX6, COX11, DOCK5, GRID2IP, ABCB1, RNF170, AANAT, ELOVL5, SUMO3, GSTP1, DIS3L, VCPIP1, DNAJC7
Column: Table_1.xlsx-C_middle_up-Unnamed_1

Genes (383): SLC22A31, RASGRP1, SCUBE3, ALCAM, SLC25A27, GPR183, NFYB, ID1, ZP3, B3GALT1, DHX15, ARHGAP31, GATA3, SLC43A2, F7, QKI, CADM4, CSK, AEBP1, CCR7, CDK17, ANO6, CHMP6, CXCR3, TMEM145, TBX2, HOXD3, GIMAP4, SENP5, LRRC4, ADAMTS12, MTA1, PLD4, CYP2U1, ANKRD39, TRIM16, COL15A1, GPR34, TLN2, TXNIP, TMEM178B, EFNA5, F3, POLR3A, ZFYVE21, ATP8B4, NECTIN3, MOSPD2, HAPLN1, MBL2, GIMAP7, CDC42EP3, GASK1B, CXCL11, EPDR1, BICC1, CCN2, VSTM4, AHRR, SOD3, ZRSR2, CRY1, CEP85L, PCMTD1, SWAP70, ACAP2, SNRNP27, FLI1, HLA-E, STUM, SLC43A3, TNIK, NPNT, A2M, RRN3, TMEM100, CHST10, FKBP5, TMEM87A, HYLS1, KHDC4, P2RY2, BMP4, SYT1, PLPP3, GEMIN8, SLC15A2, ITPRIP, CCDC88C, ZDHHC14, ZNF469, ARHGEF6, EPHX2, MATK, SNAP25, NLRP12, KDM5B, ST6GAL2, CCR9, DAPL1, CDH1, MMP14, SUSD3, KLHL3, MPRIP, IDH3B, KLHL6, SRPK3, TCF7L2, PTGIS, C1QTNF1, CYTL1, STK38, SGCE, NRF1, SLITRK6, PRPF6, UBE2E3, VWA1, ECM2, TGFBI, ADGRL1, PTPN12, TMEM86A, GGA2, ARHGAP9, FLVCR2, ARMH4, SRPK2, PACS1, NCF4, WIPF1, CCBE1, IGFLR1, KMO, SLC27A6, METTL21C, FERMT3, HOXB9, CERK, TRIM45, CRISPLD2, FAM199X, ATP8B2, CTSK, TMEM154, APCS, DUSP6, APBB2, FOXD3, ZNF503, CD4, ARHGAP20, ZNF366, SH3KBP1, NDEL1, SRRM1, ZBTB25, SLC35G2, SFRP1, ADAM8, NR2F1, RHEB, PAQR7, GJA1, TEX2, TP53BP2, TLR2, NOM1, TIMD4, CLDN5, SLC10A3, NOP9, TFEC, CDH11, MIF4GD, PURB, CYP4F3, ANGPT2, VAV1, TSPAN9, NLGN3, C1S, RHOH, NHERF1, FAM53B, IKZF3, CREBL2, RND3, JAM2, FBLN5, CADM2, C1QC, SIRPD, MYO1E, FCER1G, CD40, EPB41, OLFM4, CTSF, ABR, PRAG1, GFI1, GMNN, NLRC3, P2RY8, LGI1, DHRS13, DENND4A, CPN1, DLL4, DDX5, ATP6V1A, TCF7, PCYOX1L, CPXM1, IL17RE, TRPV1, MTA3, TUBB3, CPZ, VCAN, BAMBI, PROS1, ITGA5, PRR5, PLEKHO1, WIZ, FMNL3, ZZZ3, BGN, SIX4, BIN2, DOK2, TCF21, ST3GAL2, CLK4, S1PR3, ARHGEF15, PPP1R9B, MTURN, FIGNL1, IL7R, ZNF385D, RALYL, CARD9, TARS1, AUTS2, HOXA10, TLE4, UST, GMCL1, MAP4K2, CRELD1, CDKL5, EZH1, CD79B, ENTPD1, VSIR, ITIH6, FOXL1, OPN3, EOGT, ZNF865, CXCL5, KSR1, TMTC1, INKA1, SFTPB, TENT5A, HLA-DQA1, RNF130, RDH10, ARHGAP15, RHOG, FES, MSANTD3-TMEFF1, B3GLCT, COLEC12, CLASRP, MCOLN1, MGP, NCKAP5L, MARK4, GZMB, CYRIA, SLC44A1, RUNX1, PRKAR1B, STOM, ZNF48, ALOXE3, MAPT, MPP4, HTRA3, SMIM29, CMKLR1, FYB1, NKPD1, EMG1, CCDC80, EHD4, INTU, MRC2, FBN2, YARS2, KIF13B, ING4, MATCAP2, FAM167A, ENDOD1, SRGAP3, ZCWPW1, DOCK10, C1QTNF3, NCK2, SLC4A3, CLU, TNFRSF21, PCMTD2, PROM1, ASB1, ITGA11, ORC2, ACKR3, CARM1, SGSM1, MSTO1, RBL2, TTBK2, NR1D2, THBS3, SUN1, RASSF1, OGN, SDK2, HEPACAM, DZIP1, SPARC, TSPAN18, DDX17, LOX, MMP15, STX12, BMP1, ACSL1, FASTKD2, DEF6, UNC13D, SPRY1, CARMIL1, ESF1, HHIP, CALCRL, ZNF775, NR1H4, MTHFSD, TBC1D14, CHST11, PARP8, FAT4, NPC1, IFFO2, PVALB, NRP1, CAPN3, HEY2, COL23A1, CD28, CIPC, PBRM1, TOX, SNAI1, C12orf56, FCHSD2, TEF, TDRKH, ZFYVE28, LITAF, TMEM163, VCAM1, PDGFC, LFNG
Column: Table_1.xlsx-D_middle_down-Unnamed_1

Genes (261): CLTRN, OXGR1, ATP8B2, RASGRP2, SORL1, NFKBIZ, PIP4K2A, EPHX2, GNAQ, BTLA, INPP4A, EVA1B, CCR2, HNRNPLL, SNRK, MKS1, IRF8, SUZ12, PPARD, PARP8, CNKSR2, DDIT4, GRK6, MACROD2, LRRC4, NPM1, SERINC5, IGSF3, KCNJ10, CNPY4, MPEG1, DMBT1, NIBAN1, JAK2, RBM34, SCARB1, SLC7A10, RGS21, MOG, EPAS1, WIPF1, AMMECR1, CELF2, RAP1GDS1, ZCCHC4, ADAM17, LCP1, ITPR3, APBB1, TACR3, PAPSS1, ITGAE, CUL5, WDR37, PPM1H, SLC26A5, TRAF2, CDC42SE1, RIMS1, PDK1, N4BP2, NCOA3, SAMD1, COASY, FLT3, SLC17A9, GLIPR2, GRP, CD22, ATL2, NCKAP1L, MPHOSPH8, ZNF609, ZSWIM5, CCR9, FUT7, TBC1D23, SLC45A3, AGAP2, TASL, SUCO, TRIM25, ULK1, ARID3A, RET, HOOK3, CCDC120, MAP4K5, LASP1, IRF4, TLN1, PTGS1, LIPH, IGF2BP1, AFF3, IKZF2, ARFGEF2, ZC3H7B, RUNX1T1, CCDC50, LCOR, FAM234B, IL12B, GMIP, SGPP2, LYZ, BIN2, MYO1F, ANKFN1, PRR11, SLC12A7, CEP85L, GPR183, GOLPH3, STC1, PRP4K, ERVW-1, PPP1R9B, GSK3B, MEFV, PSTPIP1, TRIM16, IKZF3, MED19, SRGAP3, PLEKHA1, SDS, ASPH, LECT2, URGCP, CYBB, PRR33, CIPC, ARHGEF1, SPECC1, PTBP3, TMEM64, HLA-E, GGH, LIME1, BICD2, HNF4A, PFKFB4, PPP2R2A, PARVG, ZMYM3, NAPRT, CD209, ABCB10, RFTN1, BACH2, IGSF8, UBE2R2, FOXP1, PIK3CA, ADSS2, PMM1, IL10RA, ZNF217, SEPTIN6, CSF3R, PRC1, SIRPD, RBM38, IQGAP2, SH3BP1, OSCP1, SIK1, BRI3BP, HMMR, PLEKHA2, RBPJL, CYRIA, INTS12, NUDT18, ST6GAL2, ASAP3, CEP83, RUNX3, GIMAP7, IL12RB2, TRAM1, COL23A1, PTGER4, ZNF644, DNAJC10, TIPE2, HIC1, ANKRD6, STT3B, CD2, DNASE1L3, RAPGEF6, CCND2, IL15RA, CECR2, SEC24C, RAC2, TRIM62, MATK, TBC1D9, IL4I1, NRIP3, ZNF462, ABI1, TFDP1, ITGAL, PRKAR1B, DENND4B, TOPORS, ADAP1, RASA2, MAN1B1, ANOS1, ATP11B, RCOR1, MAP4K4, PTPRC, CHEK2, BCL11B, CD37, HIPK3, TOX2, ACSL6, CCDC136, EPHB3, DGKB, VCAM1, TIA1, DNAJC16, MTA2, SPTBN1, EML3, GPR155, INPP5D, DOCK4, SOX12, IGF1R, PPP2R5C, TAPBPL, HDAC7, FBXO44, ARHGAP29, ITGB7, SSH3, PRPS1, FARSB, IRF2BP2, MSN, CHN1, STING1, TM7SF3, TFEC, IGLL5, GIMAP4, RNF123, ZNF646, SCAMP2, CBFB, C8orf44-SGK3, ZNF589
Column: Table_1.xlsx-E_distal_up-Unnamed_1

Genes (347): PDZK1, RAB25, DNASE1L3, TSPAN13, GNAQ, ABHD5, DAO, XK, MRS2, CDH1, ENOSF1, SLC34A2, PRCP, RAD23B, SLC47A1, HAO2, CTBS, UTP11, RAC1, NDRG1, CASTOR2, SPATA1, FAM13A, COMMD1, GJA3, DNASE2, PLOD1, DENND11, NAA60, PSAP, JUND, LAMP2, PCYT2, DAB2, SNAI2, CYP2C8, NUP93, TBXAS1, RLN3, CTSL, FTH1, TBC1D8, NCEH1, ANKLE1, PBXIP1, NLGN3, TUSC2, FHDC1, PRSS16, HES1, CTSH, PLEKHG7, OGFOD2, GRN, FKBP4, SEMA4D, IQUB, TMPRSS2, STX12, CTSD, EIF3F, COX6A1, MSRA, C1orf35, HEXB, CRTC2, CTSV, EPHX1, MON1B, NPEPL1, IVD, CYP3A4, SNX13, EPDR1, TFPI, APOA4, PPT1, PGM2, ATP6V1B2, GLB1, PLIN3, PCYT1B, PAFAH1B1, ZFP36L1, PUM1, PCK2, SLC52A3, ACBD4, KLF2, GOT2, KATNB1, CYP2D6, ABCG8, CERT1, TM9SF2, GABARAPL2, MID1IP1, PIK3R4, SOWAHB, ATP6AP2, RPS19, ZC3H10, ATOSA, TINF2, UGT2A1, ASAH1, C5orf15, CBLN3, SAP30BP, ZNF503, DPAGT1, CLDN19, MAN2B1, APBB1, AMN, RAB11A, ATP6V0C, SLC17A5, STAM, ST3GAL5, PLLP, YDJC, APOA1, KLHL25, CLIC4, ATP6AP1, SUSD2, ARRB2, GPD1, DCXR, PLBD2, SLC49A4, LGALS9B, GHSR, XPNPEP1, FABP2, CAMK1, MAMDC4, ERBB3, REEP2, TBCA, GALC, PLEKHF1, LMOD3, TM2D1, TRIM2, VDR, CTSZ, AP5Z1, SYF2, WFIKKN2, SPATA6, HSD17B12, NELFCD, HNRNPR, TUBB4A, SLC1A7, TMEM86A, THNSL2, BTBD6, DUSP16, FBXW4, SLIT1, AUTS2, HAO1, GID4, JUN, TMEM106C, SFRP1, PTRH1, TRMT1, SLC5A1, FUCA2, PDCD7, CUBN, TCN2, UGT1A1, GPR157, NAA20, UBE2V1, RASGRF1, RBP7, SERF2, MCC, TECR, MTARC2, SESN3, MAP1LC3B, SLC3A1, LRRC42, SERINC1, FAHD2A, TRPV5, CREG1, FAM53B, AK7, TIPARP, ME3, CST3, CTSF, TMIGD1, SLC15A2, PEPD, CAT, TMEM45B, DAP, SBSPON, TXNDC15, LRFN5, RNF13, ATP8B2, DDHD2, RNF128, USP53, DNAJC22, RIDA, ENPP6, CISD1, ALPI, BAMBI, PLCXD1, CYP4V2, PDX1, ABI1, PCMT1, QRICH2, ADPGK, ATF4, TRIM69, TOB1, CYP46A1, DAPK2, VPS33A, RAB5C, SFMBT1, SNX7, WBP2, PRKN, ALDOA, COX4I1, ASAH2, BCAR3, UCKL1, AGPAT4, ITM2B, STOM, FILIP1L, TMEM187, CREB3L3, GGA3, AGA, GALNS, ALAS1, GPAT3, HMGB3, RNF185, CIDEB, BTC, LETMD1, DNAJC25, PEMT, ATP7B, PELI1, FNDC7, ANKMY1, SAT2, MAP7D2, RUVBL1, PAQR6, PDGFC, GBA1, LPL, SNX9, TMEM64, FUCA1, CTSA, MSMO1, SLC31A2, MIF, SUOX, LGMN, FAM3C, NAGA, NBR1, ETHE1, IFI30, TBX3, SOX5, CTSB, TRADD, SLC35D1, GABARAP, SCN4B, MEP1A, DYNLL1, SYTL4, BHLHE41, CREBRF, ROMO1, MSRB1, FAXDC2, FAAH, SCAMP4, PRSS33, EIF2B2, GPC6, SCPEP1, ATP6V0E2, CKB, GM2A, PLA2G12B, METTL21A, RAB11B, TBC1D17, ABCG2, SLC11A2, CNDP2, TSPAN8, ITFG1, PDK2, NENF, SLC22A5, MARCKSL1, ARL14, PDHB, TNRC18, ABAT, PTPRF, FADS6, CRIP1, GTF3C6, UBXN2A, CXADR, CRYBG1, COXFA4L3, DPP7, CFL2, CRLF1, GALK2, SLC7A9, PPP1R15A, PKP3, HTD2, ACP7, GDF11, BSDC1, ARHGAP27
Column: Table_1.xlsx-F_distal_down-Unnamed_1

Genes (5): CD200, GLG1, ADM2, TRAPPC8, CAPN1
Column: Table_1.xlsx-pyloric_up-Unnamed_1

Genes (5): FAF1, HOOK3, MOG, HHLA2, HEXD
Column: Table_1.xlsx-pyloric_down-Unnamed_1

Paper: PMC11249740
